Gene lists read by software from the paper's tables and supplementary files (Rummagene). Names were converted to human gene symbols, whatever the organism studied; row order is not kept.

Genes (64): PKD1L1 BLTP3A CCDC92 MLXIPL DNAJA3 STAB1 R3HDML ACVR1C SCGB3A1 ARID4A COBLL1 ERCC4 HCAR3 JMJD1C DARS2 ANGPTL4 PLCB3 FGFR2 PLXND1 SPTBN5 UQCC1 EFCAB12 PDE5A NBAS H1-6 KIF9 IFI30 MPV17L2 C3orf18 WSCD2 GDF5 RASIP1 RREB1 DSTYK PCNX3 FGFR4 SETD2 TBX15 VASN MMP14 SHC2 DNAH10 TFPI SETD3 UGGT2 PEMT MAPKBP1 LRRC36 MNS1 WBP1L ZBTB7B HERC3 CLSPN CORO7 RAPGEF3 IZUMO1 ABCB9 MGA KIAA0408 FAM13A ITIH3 PLCE1 RSPO3 DAGLB
Column: NIHMS1016010-supplement-SupplementaryData4.xlsx-SD4_Suggestive_SNVs-CombSexes-Unnamed_5; NIHMS1016010-supplement-SupplementaryData5.xlsx-SD5_Suggestive_SNVs-Men-Unnamed_5; NIHMS1016010-supplement-SupplementaryData6.xlsx-SD6_Suggestive_SNVs-Women-Unnamed_5
Caption: considered, two common and five LF/RV were not available in Stage 2 (Tables 1–2, **Supplementary Data 4**)

Genes (34): LRRC36 DAGLB ARID4A ANGPTL4 CCDC92 RREB1 MAPKBP1 MLXIPL HERC3 IFI30 PDE5A PCNX3 PLCB3 BLTP3A DNAJA3 FAM13A UQCC1 DNAH10 MGA DSTYK STAB1 RSPO3 TBX15 C3orf18 COBLL1 TFPI CORO7 IZUMO1 MMP14 PEMT VASN ITIH3 GDF5 MPV17L2
Column: NIHMS1016010-supplement-SupplementaryData14.xlsx-SD14_eQTL_METSIM-Unnamed_2
Caption: project, and assessed whether exome and eQTL associations implicated the same signal (Online Methods, **Supplementary Data 14**)

Genes (67): PROCR CDIP1 MLXIPL RNASEH2C DAGLB WARS2 EIF6 UQCC5 USP53 BCL7B FAM13A MRPL52 ITIH4 ALAS1 EDEM2 WDR82 ILRUN ATP6V0A2 RBM14 EMP3 SNRPC SSR1 PEMT UQCC1 CCDC92 PPM1M SREBF1 PIK3C2B GRB14 SLC12A4 MARCHF2 COBLL1 SYNPO2 LRRC36 RPAP1 ZNF664 RBM6 CDK2AP1 NT5DC2 JMJD7 MGA HMOX2 MTCL3 TBL2 NMRAL1 HEMK1 ACTR10 CALCRL RSPO3 ATP6V0D1 NEK4 VEGFB EPB41L1 GNL3 TRMT112 EHD4 MANF DNAJA3 BLTP3A CTCF RAC1 CPNE1 MYO1F PRDX5 MAPKAPK3 NDUFAF1 CCDC124
Column: NIHMS1016010-supplement-SupplementaryData14.xlsx-SD14_eQTL_METSIM-Unnamed_4
Caption: project, and assessed whether exome and eQTL associations implicated the same signal (Online Methods, **Supplementary Data 14**)

Genes (6): CCDC92 KIAA0408 TBXT OCA2 FAM13A PLXND1
Column: nihms-1016010.nxml--OA
Caption: We conducted a **2**  Association results for Sex-stratified analyses.Association results based on an additive or recessive model for coding variants that met array-wide significance (P < 2 × 10−7) in the sex-specific meta-analyses and reach Bonferonni corrected P-value for sex heterogeneity (Psexhet< 7.14 × 10−4)NUGGT2MMP14DSTYKACVR1CANGPTL4ZBTB7BCOBLL1EFCAB12L1412VYesHERC3V443IRSPO3P504SPLCB3DNAH10S53C

Genes (14): MMP14 YES1 DSTYK COBLL1 EFCAB12 UGGT2 AMACR RSPO3 ACVR1C ZBTB7B ANGPTL4 DNAH10 HERC3 PLCB3
Column: nihms-1016010.nxml--Gene

Genes (51): ACVR1C DNAJA3 CORO7 PLXND1 RASIP1 PEMT CCDC92 MPV17L2 ANGPTL4 RAPGEF3 MLXIPL C3orf18 MNS1 MGA DSTYK GDF5 DNAH10 BLTP3A HERC3 UGGT2 ABCB9 PDE5A FGFR2 WSCD2 R3HDML RREB1 DAGLB LRRC36 ITIH3 KIAA0408 FAM13A MAPKBP1 RSPO3 VASN STAB1 ZBTB7B EFCAB12 IZUMO1 UQCC1 FGFR4 H1-6 DARS2 IFI30 ARID4A TFPI PLCE1 PCNX3 MMP14 COBLL1 PLCB3 TBX15
Column: NIHMS1016010-supplement-SupplementaryData16.xlsx-SD16_Locus_Lookups-Unnamed_2
Caption: identified variants, we conducted thorough searches of the literature and publicly available bioinformatics databases (**Supplementary Data 16**)

Genes (28): FGFR4 EFCAB12 RREB1 PEMT TBX15 COBLL1 KIAA0408 PLCB3 MPV17L2 HERC3 ZBTB7B RSPO3 LRRC36 MLXIPL BLTP3A PLCE1 CCDC92 ITIH3 FAM13A PLXND1 DNAH10 ABCB9 TFPI GDF5 UQCC1 STAB1 MNS1 IFI30
Column: NIHMS1016010-supplement-SupplementaryData7.xlsx-SD7_GWASconditional-ukbb-Unnamed_1
Caption: a known locus [RREB1; Stage 1 meta-analysis, rs1334576, EAF=44%, Pconditional = 3.06 × 10−7, (**Supplementary Data 7**]

Genes (24): DNAJA3 FGFR4 GDF5 STAB1 DNAH10 C3orf18 PEMT IZUMO1 RASIP1 BLTP3A UQCC1 DSTYK LRRC36 DAGLB PLCB3 CORO7 IFI30 MAPKBP1 CCDC92 VASN ITIH3 MPV17L2 MLXIPL MGA
Column: NIHMS1016010-supplement-SupplementaryData15.xlsx-SD15_eQTL_GTEx-Unnamed_2
Caption: assessed whether exome and eQTL associations implicated the same signal (Online Methods, Supplementary Data 14–**15**)

Genes (40): HMOX2 CDIP1 CCDC92 JMJD7 NMRAL1 ATP6V0A2 NDUFAF1 HEMK1 MAPKBP1 ITIH4 IZUMO1 HYAL1 MAMSTR PLA2G4B DAGLB DNAJA3 UQCC1 SPTBN5 CYB561D2 RAB24 PEMT RANBP10 TCTN2 NEK4 NT5DC2 RASIP1 LRRC36 VEGFB TMEM81 PDE4C PPM1M STIMATE ILRUN FUT2 MLXIPL RFT1 MPV17L2 BLTP3A C3orf18 CEP250
Column: NIHMS1016010-supplement-SupplementaryData15.xlsx-SD15_eQTL_GTEx-Unnamed_4
Caption: assessed whether exome and eQTL associations implicated the same signal (Online Methods, Supplementary Data 14–**15**)

Genes (27): PEMT IZUMO1 TFPI RASIP1 WSCD2 PLCE1 MLXIPL COBLL1 CCDC92 GDF5 MAPKBP1 STAB1 LRRC36 RSPO3 DNAH10 ANGPTL4 VASN BLTP3A ITIH3 FGFR4 MNS1 CORO7 MGA DNAJA3 UQCC1 MPV17L2 IFI30
Column: NIHMS1016010-supplement-SupplementaryData12.xlsx-SD12_GWAS_Catalog_Lookups-Unnamed_3
Caption: with variants associated with traits or diseases not covered by our cross trait lookups (**Supplementary Data 12**)

Genes (35): UQCC1 BAZ1B RASIP1 FGFR4 IZUMO1 DPEP3 FGF21 ITIH4 ILRUN TBL2 BLTP3A PHF20 COBLL1 ITIH1 CEP250 PROCR MPV17L2 BCL7B NT5DC2 PBRM1 MLXIPL GDF5 FUT2 ANKS1A MAPKBP1 DNAH10 EDC4 GLT8D1 PPARD PLCE1 GNL3 GFOD2 ITIH3 ANGPTL4 DNAJA3
Column: NIHMS1016010-supplement-SupplementaryData12.xlsx-SD12_GWAS_Catalog_Lookups-Unnamed_7
Caption: with variants associated with traits or diseases not covered by our cross trait lookups (**Supplementary Data 12**)

Genes (46): ACVR1C IFI30 VASN FGFR4 PLCE1 PCNX3 ABCB9 GDF5 R3HDML DNAH10 IZUMO1 MGA MLXIPL RSPO3 RREB1 MAPKBP1 TFPI FAM13A H1-6 C3orf18 UQCC1 MTCL3 PDE5A BLTP3A TBX15 STAB1 WSCD2 ZBTB7B LRRC36 PLXND1 RAPGEF3 DARS2 DNAJA3 CCDC92 COBLL1 DAGLB EFCAB12 PLCB3 CORO7 FGFR2 HERC3 MNS1 MPV17L2 RASIP1 ITIH3 ARID4A
Column: NIHMS1016010-supplement-SupplementaryData11.xlsx-STD11_Cross_Trait_Lookups-Unnamed_4
Caption: and reproductive traits, we conducted association lookups from existing ExomeChip studies of 15 traits (**Supplementary Data 11**)

Genes (39): ABCC8 PPP1R3A HADH UCP2 AGPAT2 ALMS1 PIK3R1 HNF4A CISD2 POLD1 SLC16A1 INS RFX6 CAVIN1 GATA4 KCNJ11 BSCL2 LMNA ZMPSTE24 AKT2 PLIN1 GATA6 NEUROG3 GLIS3 PTEN PTF1A HNF1B NEUROD1 PIK3CA WFS1 INSR GLUD1 PDX1 GCK CIDEC PPARG MNX1 CAV1 SLC2A2
Column: NIHMS1016010-supplement-SupplementaryData13.xlsx-SD13_Monogenic_gene_lists-Supplementary_Data_13_Genes_that_have_been_linked_to_monogenic_and_syndromic_obesity
Caption: Thus, we assessed enrichment of WHRadjBMI variants within monogenic lipodystrophy and/or insulin resistance genes.43,44 (**Supplementary Data 13**)

Paper: PMC6560635
